Paper: PMC7052121
Source: Rummagene, which extracts columns of genes from supplementary tables. Genes are given as human symbols even where the study used another organism, and not in the table's order.

Column: fgene-11-00009.nxml--GeneSymbol
Caption: subsequent study. Their corresponding chromosomal locations were analyzed using bioinformatics software. As shown in **Table 4**  Differential expression of circRNA in colon cancer and paracancerous tissues was screened by CircRNA microarrayARHGAP32ACAP2PHIPHSPG2DCAF8FAM107B
Genes (6): ACAP2, ARHGAP32, DCAF8, FAM107B, HSPG2, PHIP
